Paper: PMC4856960 (part 3 of 4)
Gene lists read by software from the paper's tables and supplementary files (Rummagene). Names were converted to human gene symbols, whatever the organism studied; row order is not kept.

Column: supp_gkv1471_nar-01762-z-2015-File012.xlsx-GO_common_7H-HIF1_chip-Common_elements_in_chip7h_and_chip_hif1_2530_official_gene_symbols
Caption: SUPPLEMENTARY DATA
Genes (2321): AAAS AAGAB AARS1 AARSD1 AATF ABCB6 ABCD3 ABHD11 ABHD16B ABHD2 ABHD8 ABTB2 ACAA2 ACACA ACAD9 ACADVL ACBD5 ACBD6 ACD ACTL6A ACTMAP ACTN1 ACTR1B ACTRT3 ACVR2B ACYP1 ADAM15 ADAT1 ADCY6 ADGRF3 ADIRF ADK ADM ADORA1 AEN AFMID AGA AGBL3 AGFG2 AGPAT2 AGTPBP1 AGTRAP AHCY AIDA AIF1 AIFM1 AIMP2 AK2 AK7 AK8 AKAP10 AKAP12 AKR1B1 AKR7A2 AKT1 AKT2 AKTIP ALCAM ALDH3A2 ALDH6A1 ALDH7A1 ALDOA ALG10 ALKBH2 ALKBH6 ANAPC13 ANG ANKFY1 ANKH ANKMY1 ANKRD13B ANKRD13C ANKRD33B ANKRD37 ANKRD49 ANLN ANO6 ANP32E ANXA2R ANXA4 ANXA5 AP1M1 AP1S1 AP1S2 AP2S1 AP3B1 AP3D1 AP3M1 AP3S2 AP4B1 AP4M1 APEX2 APH1A APIP APOLD1 APOM APRT ARG2 ARGLU1 ARHGAP1 ARHGAP10 ARHGAP17 ARHGAP4 ARHGAP45 ARHGEF26 ARID1A ARID3B ARID4A ARID4B ARK2N ARL15 ARL3 ARL5B ARL6IP6 ARMC5 ARMC7 ARRB2 ARSK ARTN ASF1B ASH2L ASMTL ASNSD1 ASPHD1 ASPSCR1 ASTE1 ATAD2 ATAD3A ATAD5 ATF1 ATF2 ATF3 ATF5 ATF6B ATF7IP ATG16L2 ATG3 ATL3 ATOSB ATP1B1 ATP1B3 ATP23 ATP2A1 ATP5F1A ATP5MC1 ATP5PD ATP6V1A ATP6V1D ATP6V1G2 ATP9A ATPSCKMT ATR ATRX AUNIP AVPI1 AXIN2 AZIN1 B2M BAD BAG3 BAG6 BAHCC1 BANF1 BANP BARD1 BASP1 BAZ1B BAZ2A BBC3 BBS4 BCKDHA BCL2L11 BCL2L12 BCL7C BCL9L BCOR BDKRB2 BHLHA9 BHLHE41 BLM BLMH BLOC1S1 BLVRB BMF BNIP2 BOD1 BOLA1 BORCS8-MEF2B BPNT1 BRCA1 BRCA2 BRD2 BRI3 BRI3BP BRIX1 BRME1 BRMS1L BROX BRSK1 BSG BTAF1 BTBD10 BTD BUB3 BUD13 BYSL C11orf58 C11orf68 C12orf57 C14orf93 C19orf25 C1QTNF2 C1orf174 C1orf35 C1orf53 C1orf54 C2CD5 C4orf46 C5orf22 C6orf47 C8orf33 C9orf40 C9orf72 CABLES1 CACFD1 CACYBP CAD CADM4 CALCOCO1 CALM2 CALM3 CALR CAMK2N2 CAMTA1 CAND1 CANX CAP1 CARHSP1 CASKIN2 CASP2 CASP3 CASP8AP2 CATSPERG CATSPERZ CAV1 CAVIN3 CBS CBX3 CBX4 CBX5 CBX8 CC2D1A CC2D1B CCDC112 CCDC137 CCDC14 CCDC148 CCDC159 CCDC167 CCDC191 CCDC25 CCDC28A CCDC28B CCDC43 CCDC78 CCDC82 CCDC83 CCDC85C CCDC9 CCHCR1 CCL27 CCM2 CCN1 CCND1 CCNE1 CCNE2 CCNT2 CCP110 CCPG1 CCR10 CCT5 CD160 CD19 CD248 CD2BP2 CD37 CD44 CD68 CD83 CDC16 CDC23 CDC25B CDC45 CDC6 CDC7 CDCA3 CDCA4 CDCA5 CDCA7 CDCA7L CDH15 CDH24 CDIN1 CDK2 CDK4 CDK5R1 CDK5RAP2 CDK5RAP3 CDKL1 CDKL3 CDKN1A CDKN2A CDKN2C CDKN2D CDNF CDS2 CDT1 CEBPZ CELSR1 CENATAC CENPA CENPB CENPH CENPI CENPK CENPL CENPM CENPN CENPO CENPU CEP128 CEP152 CEP170B CEP192 CEP295 CEP350 CEP55 CEP57 CEP63 CEP78 CEP85 CEP89 CEP95 CEP97 CETN3 CFAP119 CFAP20 CFAP57 CFD CFDP1 CFL1 CGAS CHAC2 CHAF1A CHAMP1 CHCHD2 CHDH CHEK1 CHEK2 CHID1 CHMP1A CHN1 CHRAC1 CHST14 CHTOP CIAO2A CIC CILK1 CIRBP CISD2 CISD3 CIZ1 CLCC1 CLCF1 CLIC1 CLIP1 CLK2 CLN6 CLP1 CLSPN CLTCL1 CMC2 CNBP CNN2 CNNM2 CNOT1 CNOT2 CNOT4 CNOT7 CNOT9 CNP CNPY3 CNPY4 CNST CNTD1 CNTLN CNTNAP1 COA3 COG1 COG4 COL1A1 COL25A1 COLGALT1 COMMD4 COPS3 CORO6 CORO7 COX14 COX17 COX8A COXFA4L2 CPEB3 CPLANE1 CPT2 CRABP2 CREB3L4 CREBRF CREBZF CRIP2 CRYM CSNK2B CSRP1 CSTF2T CSTF3 CTC1 CTCF CTDSPL2 CTF1 CTNNA1 CTTN CUL3 CUL4B CUTA CUX1 CWC27 CYB561A3 CYB5B CYCS CYP1B1 CYP46A1 CYREN CYRIB DAGLB DAND5 DARS1 DARS2 DAXX DBF4 DBNDD1 DBP DBR1 DCAF1 DCAF15 DCAF4 DCAKD DCK DCLK2 DCLRE1A DCLRE1B DCLRE1C DCP2 DCPH1 DCTPP1 DCUN1D4 DDA1 DDAH1 DDAH2 DDB2 DDIAS DDRGK1 DDX11 DDX17 DDX20 DDX23 DDX24 DDX3X DDX46 DDX5 DDX50 DEK DENND3 DENND4A DENND5A DEPDC5 DEPTOR DERA DERL2 DERL3 DGCR6 DGCR8 DGKH DHCR7 DHDDS DHFR DHFR2 DHPS DHRS7B DHTKD1 DHX15 DHX35 DHX37 DHX40 DHX9 DIAPH3 DIDO1 DIPK2A DIS3 DKKL1 DLG3 DLG4 DLGAP5 DLX4 DMAC2 DMAC2L DMC1 DMPK DMTF1 DMXL2 DNAAF6 DNAH3 DNAJB1 DNAJB14 DNAJB9 DNAJC17 DNAJC21 DNAJC22 DNAJC9 DNM2 DNMT1 DOT1L DPP3 DPY19L3 DPYSL2 DRAP1 DRC3 DRC4 DRC8 DRC9 DROSHA DSC2 DSCC1 DSN1 DSTN DTL DUSP2 DUSP28 DUT DYNC2I2 DYNLT1 DYNLT2B DZIP1L E2F2 E2F3 E2F6 E2F7 E2F8 EAF2 EBNA1BP2 EBP ECE1 ECHDC3 EDEM3 EEF1B2 EEF1D EEF1E1 EEF1G EEF2K EEF2KMT EEPD1 EFCAB7 EFEMP2 EFHD2 EFNA1 EFNA4 EFNA5 EGLN2 EGR1 EGR2 EGR3 EHBP1L1 EHD4 EID1 EID3 EIF1AD EIF1AX EIF2AK2 EIF2S1 EIF3B EIF3K EIF4A3 EIF4ENIF1 ELANE ELF2 ELF3 ELF4 ELK4 ELL3 EMC3 EMC6 EMC9 EME1 EML2 ENO1 ENO3 ENOPH1 ENY2 EOLA2 EPB41 EPB41L2 EPB41L5 EPM2AIP1 EPOR EPPK1 EPRS1 ERBIN ERGIC3 ERI1 ERI2 ERICH4 ERLIN1 ERP29 ESCO2 ESPL1 ESPNL ESR2 ESRP2 ESRRA ESYT1 ESYT2 ETFDH ETV4 EVA1C EVI5L EWSR1 EXO1 EXOSC2 EXOSC5 EXOSC9 EZH1 EZH2 F11R FA2H FAAP20 FAAP24 FAM111B FAM117B FAM161A FAM185A FAM76A FAM76B FAM81A FAM89B FANCB FANCC FANCD2 FANCE FANCG FANCI FANCL FANCM FARSA FASTK FBL FBXL20 FBXL3 FBXO15 FBXO17 FBXO22 FBXO30 FBXO33 FBXO36 FBXO4 FBXO45 FBXO47 FBXO5 FBXO9 FCHSD2 FDPS FDXR FEN1 FERRY3 FGD6 FH FHOD1 FICD FIRRM FIZ1 FKBP10 FKBP3 FKBP5 FKBPL FLAD1 FLCN FLII FMNL1 FMR1 FN3KRP FNDC8 FNIP1 FOS FOSB FOSL2 FOXA1 FOXD2 FOXF1 FOXL1 FOXN2 FOXN4 FOXO3 FOXRED2 FRG2C FRMD8 FSAF1 FSCN1 FSTL3 FUS FUZ FXR2 FZD1 FZD8 G3BP1 GABARAP GABPB2 GADD45B GALE GALNT9 GAMT GANC GAPDH GART GAS2L1 GAS6 GATA2 GATAD2A GBA1 GCA GCDH GCH1 GCHFR GDA GDE1 GDI2 GEMIN5 GEN1 GFER GFOD1 GGCT GGH GGPS1 GID8 GIN1 GINS2 GINS3 GINS4 GIT1 GJB2 GJB3 GK GK5 GLA GLI3 GMEB1 GMNN GNAI3 GNAL GNL3L GNPAT GOLGA8B GOLPH3 GOLT1B GON7 GORAB GORASP2 GOT1 GPANK1 GPD2 GPR108 GPR137 GPR137C GPR180 GPR3 GPRC5A GPRC5B GPRIN1 GPSM3 GRB7 GRIN2D GRK6 GSE1 GSK3A GSPT1 GSTZ1 GTF2A1 GTF2F1 GTPBP1 GTPBP2 GUCD1 GUSB H1-1 H1-10 H1-6 H2AC12 H2AC13 H2AC17 H2AZ1 H2AZ2 H2BC12 H2BC13 H2BC17 H2BC9 H3C1 H3C10 H3C12 H3C7 H4C1 H4C3 H4C5 H4C7 H4C9 HACD2 HACD3 HACL1 HAGHL HAS2 HAT1 HAUS1 HAUS2 HAUS4 HAUS7 HAUS8 HCFC1 HCN3 HCRT HCST HDAC6 HDDC3 HEATR1 HEATR6 HELLS HERC5 HES1 HES4 HEXB HEXIM2 HIBADH HIGD2B HILPDA HIRIP3 HIVEP1 HLTF HMCES HMCN1 HMG20B HMGA1 HMGA2 HMGB2 HMGCS1 HMGN2 HMOX2 HNRNPA0 HNRNPA1 HNRNPA2B1 HNRNPA3 HNRNPAB HNRNPC HNRNPD HNRNPDL HNRNPF HNRNPH1 HNRNPH2 HNRNPK HNRNPL HNRNPR HNRNPUL1 HNRNPUL2 HOMER1 HOOK2 HOXB6 HOXC12 HOXC13 HOXD11 HPDL HPRT1 HSBP1 HSBP1L1 HSCB HSPA14 HSPA2 HSPB6 HSPBAP1 HSPBP1 HSPD1 HSPE1 HSPH1 IARS2 IBA57 ICAM4 ICAM5 ICMT ID3 IDH2 IER2 IER5L IFI27L1 IFIH1 IFNK IFRD2 IFT25 IFT80 IGF2BP1 IGF2BP3 IGF2R IGFLR1 IGSF8 IL17RB IL4I1 IL6ST ILF3 IMP3 IMPA2 IMPDH1 INAFM1 INAVA ING1 ING3 INHBC INKA2 INO80E INSR INTS4 INTS7 IPO9 IQCB1 IQCH IQCK IQGAP3 IRF2BP2 IRF3 IRGQ IRS2 IRX3 IRX5 ISCA2 ISG20L2 ISOC1 ITGA2B ITGA6 ITGA7 ITGB3BP ITPKA ITPR3 ITPRIP IVNS1ABP JOSD1 JRKL JUNB JUND KANK2 KANSL1L KANSL2 KAT6B KAT7 KAT8 KATNAL1 KATNB1 KBTBD4 KCNC3 KCNH4 KCNN4 KCTD1 KCTD13 KCTD2 KCTD3 KDM6B KHDC1 KHDC4 KHDRBS1 KHK KHSRP KIAA0040 KIAA0825 KIAA0930 KIAA1586 KIF11 KIF13B KIF18A KIF22 KIF24 KIF26A KIF26B KIF2A KIF2C KIFBP KIRREL1 KITLG KLF1 KLF11 KLF12 KLF15 KLF9 KLHDC3 KLHL15 KLHL24 KLHL26 KMT5C KNOP1 KNTC1 KPNA1 KPNA3 KPNB1 KREMEN2 KRI1 KYAT1 L2HGDH L3MBTL2 LAGE3 LAMA3 LAMTOR4 LAP3 LARP7 LBR LCMT2 LCN12 LDAF1 LDB1 LDHB LDHD LDLR LEF1 LEKR1 LEMD3 LENG9 LEO1 LETM2 LETMD1 LFNG LGALS1 LHX2 LHX4 LIG1 LIME1 LIMK2 LIN37 LIN52 LMAN1 LMAN2 LMBR1L LMBRD2 LMLN LMNA LMNB1 LNP1 LNPK LOXL2 LPL LPXN LRBA LRIG1 LRP5 LRR1 LRRC14 LRRC20 LRRC26 LRRC28 LRRC42 LRRC45 LRRC49 LRRC57 LRRC58 LRRC8A LRRK1 LRTOMT LSM14B LSM4 LSM6 LTBP4 LTN1 LUC7L2 LYSMD4 M6PR MACO1 MAD2L1 MAD2L1BP MADD MAF1 MAFF MAMDC4 MAP2K1 MAP3K11 MAP3K14 MAP3K6 MAP4K1 MAPDA MAPK14 MAPK3 MAPK9 MARK1 MASTL MAT2A MATCAP1 MATCAP2 MATR3 MAZ MBOAT7 MCEMP1 MCL1 MCM10 MCM2 MCM3 MCM4 MCM5 MCM6 MCM7 MCM8 MCM9 MCMBP MCRIP1 MCUB MDC1 MDH1 MEA1 MECOM MED11 MED16 MED17 MED20 MED26 MED6 MEF2A MEF2B MEF2D MEIS2 MEPCE METTL15 METTL17 METTL18 METTL25B METTL2B MEX3B MEX3C MEX3D MFAP1 MFN2 MFSD11 MFSD6 MGAT1 MGME1 MGST1 MGST3 MIA3 MICA MICU1 MIDEAS MIEF2 MIER2 MIGA2 MIS12 MKNK1 MLEC MLF1 MLH1 MLH3 MLLT6 MLXIPL MMAB MMP9 MMS22L MND1 MNT MOB3B MOCOS MON1B MORC3 MORC4 MORF4L1 MORF4L2 MOSPD2 MPDU1 MRE11 MRGBP MROH6 MRPL11 MRPL17 MRPL18 MRPL22 MRPL24 MRPL27 MRPL34 MRPL36 MRPS28 MSH2 MSH3 MSH5 MSH6 MSMO1 MSRA MT1F MT2A MTA2 MTAP MTARC1 MTDH MTF2 MTFP1 MTFR1L MTHFD1 MTMR11 MTR MTRF1L MTRFR MUC1 MUS81 MUTYH MVK MVP MYADM MYBL1 MYBL2 MYC MYH9 MYL11 MYL6 MYNN MYO10 MYO19 MYO5C MYO9A MYO9B MZT2A N4BP2 NAA40 NAA50 NAB1 NAB2 NACC2 NADK2 NADSYN1 NAF1 NAGA NAGK NAGLU NAIF1 NANP NAP1L1 NAP1L4 NAPEPLD NASP NAV1 NBPF1 NCAPD3 NCAPG2 NCOA5 NCR3LG1 NDUFA11 NDUFAF7 NDUFS1 NDUFS3 NDUFS6 NEDD4 NEK11 NEK8 NEMP1 NEMP2 NENF NES NEURL1B NEURL4 NF2 NFATC2IP NFE2L1 NFIA NFIC NFKBIA NFKBIB NFKBID NFKBIL1 NFKBIZ NFYA NGRN NHLRC2 NHS NIBAN1 NIBAN2 NIPA2 NIPBL NLRP14 NME6 NMRAL1 NNT NOD1 NOLC1 NOP53 NOP56 NOP58 NOXO1 NPC1 NPC2 NPHP4 NPM1 NPNT NQO2 NR1D2 NR1H3 NR2C2AP NR2F2 NR4A1 NRP1 NSD3 NSUN3 NT5M NTAQ1 NTMT1 NTN3 NTRK1 NUAK2 NUCB2 NUCKS1 NUCLEOLIN NUDCD1 NUDT2 NUDT21 NUDT8 NUMA1 NUMBL NUP153 NUP155 NUP160 NUP205 NUP210 NUP214 NUP58 NUP62 NUP62CL NUP88 NUP98 NUSAP1 NXN NXT1 OARD1 OBI1 OCIAD1 ODAD3 OGA OGFOD1 OGT OIP5 OLFM1 OPA3 ORC1 ORC2 ORC6 ORMDL1 ORMDL2 OSBPL10 OSBPL5 OSR2 OTULIN OTULINL OXCT1 OXLD1 OXR1 P2RX3 P2RX5 P3H4 P4HB PABPC4L PAGR1 PAICS PALLD PAN2 PANK2 PANX1 PAOX PAQR4 PARD6A PARP1 PARP2 PARP4 PASK PATJ PATL1 PAWR PAX6 PAXBP1 PBX3 PC PCBP2 PCGF2 PCGF6 PCLAF PCNA PCNX3 PCSK4 PDCD10 PDE4A PDE4DIP PDE8A PDHA1 PDHX PDS5A PDXP PEF1 PEG10 PELP1 PEX11B PEX2 PFAS PFKFB4 PFN1 PFN4 PGAP2 PGBD2 PHACTR4 PHETA1 PHETA2 PHF13 PHF14 PHF19 PHF20 PHF23 PHGDH PHKG2 PHLDA2 PHLDB2 PHLPP1 PHPT1 PHTF2 PHYH PI4KA PIAS1 PIBF1 PIDD1 PIGM PIGS PIGU PIGW PIK3IP1 PIK3R4 PIM1 PIMREG PIN4 PIP4P1 PIP5KL1 PKM PKMYT1 PKN3 PKP4 PLA2G12A PLAAT3 PLAGL1 PLAUR PLCB2 PLCXD1 PLD1 PLEC PLEKHG2 PLEKHH3 PLEKHJ1 PLP2 PLPBP PLSCR1 PLSCR4 PLXDC1 PLXNA2 PM20D2 PMAIP1 PMEL PMF1 PMM1 PMP22 PMS1 PMS2 PMVK PNKP PNN PNPLA8 PNRC2 PODNL1 POGLUT3 POLA1 POLA2 POLD1 POLD2 POLD3 POLE2 POLE4 POLG POLQ POLR1G POLR2A POLR3K POMK POMT2 POU2F1 PPARG PPARGC1B PPAT PPCDC PPHLN1 PPIA PPL PPM1B PPM1G PPP1CA PPP1CC PPP1R12B PPP1R13L PPP1R27 PPP1R3E PPP1R7 PPP2R5A PPP4R3A PPRC1 PPWD1 PRAM1 PRC1 PRCC PRCP PRDM7 PRDX2 PRDX4 PRDX5 PRDX6 PREX1 PRIM1 PRIM2 PRIMPOL PRKCI PRKCSH PRKDC PRMT7 PRODH PROSER3 PRP4K PRPF38A PRPF40A PRPS1 PRR11 PRR12 PRR14L PRR5L PRRC2A PRRG4 PRRT2 PRSS8 PRTFDC1 PSAT1 PSENEN PSIP1 PSMA1 PSMB3 PSMC3 PSMC3IP PSMD3 PSMD7 PSME2 PSMG1 PSMG4 PTAR1 PTBP1 PTER PTGFRN PTGR3 PTH2 PTK2B PTPMT1 PTPN14 PTPN21 PTPN4 PTPN6 PTRHD1 PTX3 PUF60 PURG PWWP2A PXDC1 PYCR2 PYCR3 PYGO1 QSER1 QTMAN QTRT2 R3HDM1 RAB11A RAB11B RAB11FIP1 RAB11FIP2 RAB1A RAB27A RAB33B RAB34 RAB5B RAB5C RAB8A RABEP2 RABIF RAD1 RAD21L1 RAD51 RAD51AP1 RAD51C RAD51D RAD52 RAD54L RAD9A RAD9B RALBP1 RALGAPA2 RALY RANBP1 RANBP3 RANGRF RARA RARG RASA2 RASSF1 RAVER1 RB1 RBBP4 RBBP7 RBBP8 RBFA RBL1 RBM14 RBM15 RBM22 RBM23 RBM34 RBM39 RBM4 RBM4B RCHY1 RCL1 RDH5 RECQL RECQL4 REEP3 REEP6 REL RELL1 REV3L RFC1 RFC2 RFC4 RFWD3 RFX1 RFX2 RFXANK RGL3 RGMB RGS16 RGS2 RHBDD3 RHEB RHEBL1 RHOG RHOV RHPN1 RIBC1 RIBC2 RIC1 RIC8B RIF1 RIMOC1 RIN1 RIT1 RMDN3 RMI1 RMI2 RMND1 RNASE4 RNASEH2A RND2 RNF121 RNF135 RNF138 RNF139 RNF167 RNF168 RNF187 RNF2 RNF31 RNF34 RNF40 RNPS1 RO60 RORA RPA1 RPA2 RPAIN RPL22L1 RPL23A RPL27 RPL35 RPL36 RPL37 RPL39L RPLP2 RPP30 RPRD1B RPRD2 RPRM RPS13 RPS15A RPS19 RPS20 RPS6KA3 RPS6KA5 RRAS RRM1 RRM2 RSPH3 RSRC2 RTEL1 RTN2 RTTN RUNDC1 RUSC1 RUSC2 S100A10 S100A13 S100A16 S100PBP SAC3D1 SACK1G SAE1 SAMHD1 SAP30L SARNP SAT2 SBF2 SBK1 SCAF1 SCAF11 SCARA3 SCML1 SCO2 SDC2 SDC4 SEC14L1 SEC22A SEC22C SEC24A SECTM1 SEH1L SELENOH SELENOI SEMA5A SEMA6B SENP1 SENP3 SENP8 SERBP1 SERF2 SERPINI1 SERTAD1 SETD1B SETD7 SETX SEZ6L2 SF1 SF3A2 SF3A3 SF3B3 SFI1 SFN SFPQ SFR1 SFXN2 SFXN5 SGCE SGK3 SGMS1 SGSM1 SH2B1 SH2D3A SH2D3C SH3GL1 SHARPIN SHBG SHC3 SHCBP1 SHKBP1 SHQ1 SIGMAR1 SIN3A SINHCAF SIPA1 SIRT2 SIRT5 SIVA1 SIX2 SKA2 SKIC3 SKP2 SLBP SLC10A3 SLC12A4 SLC16A1 SLC16A13 SLC1A3 SLC1A4 SLC1A5 SLC20A1 SLC22A4 SLC25A11 SLC25A14 SLC25A25 SLC25A28 SLC25A29 SLC25A3 SLC25A36 SLC25A40 SLC25A42 SLC25A45 SLC25A5 SLC25A51 SLC26A8 SLC27A2 SLC27A5 SLC29A1 SLC2A1 SLC2A4 SLC2A4RG SLC2A8 SLC35A5 SLC35D4 SLC35G6 SLC35H1 SLC36A4 SLC38A1 SLC38A2 SLC39A1 SLC39A14 SLC3A2 SLC45A4 SLC46A1 SLC47A2 SLC49A4 SLC66A1 SLC6A9 SLC7A1 SLC7A6OS SLC9A5 SLF1 SLF2 SLX9 SMAD2 SMAD6 SMAD7 SMC1A SMC1B SMC2 SMC3 SMC4 SMC5 SMC6 SMCHD1 SMCO4 SMCR8 SMG6 SMIM14 SMIM7 SMS SMURF2 SMYD2 SMYD4 SNAP23 SNAP29 SNAPC2 SNAPIN SNRK SNRNP25 SNRNP70 SNRPA SNRPA1 SNRPB SNRPC SNRPD1 SNRPD3 SNRPE SNRPG SNU13 SNX1 SNX15 SNX24 SNX5 SOAT1 SOCS1 SOCS4 SON SORBS3 SOX12 SOX13 SP1 SP100 SP2 SP5 SPACA9 SPAG4 SPAG5 SPATA33 SPATS2 SPC24 SPC25 SPCS2 SPECC1 SPEF1 SPEN SPG11 SPINDOC SPIRE1 SPOP SPPL2A SPRED1 SPTBN1 SPTBN4 SPTLC2 SQOR SQSTM1 SREBF1 SREBF2 SREK1IP1 SRF SRP54 SRP9 SRR SRRM1 SRRT SRSF1 SRSF10 SRSF2 SRSF7 SS18 SSBP3 SSMEM1 SSRP1 ST3GAL1 ST7 STAG1 STAG2 STAT3 STIL STK17A STK26 STK35 STKLD1 STMN1 STRADA STRN STX10 SUCO SUMO1 SUMO2 SUPT16H SURF4 SUV39H1 SUZ12 SVIP SYCE2 SYDE1 SYNCRIP SYNE2 SYNGAP1 SYNGR4 SYPL1 SYT1 SYTL4 TADA1 TADA2A TAF1 TAF1A TAF5 TAF6 TAGLN2 TAOK2 TARS1 TASOR TAX1BP3 TBC1D10B TBC1D10C TBC1D14 TBC1D15 TBCA TBCD TBX10 TBX20 TBX3 TBXA2R TCAF1 TCEA1 TCF19 TCF3 TCHP TCIRG1 TCOF1 TCP1 TEAD1 TEAD2 TEAD4 TELO2 TERF1 TEX14 TEX2 TEX264 TEX9 TFAP4 TFB2M TFDP1 TFRC TGOLN2 THAP10 THAP5 THAP6 THAP8 THAP9 THEM6 THOC1 TIAM1 TICRR TIFA TIGD5 TIMELESS TIMM21 TIMM44 TIMM8A TIPIN TK1 TLCD1 TLCD2 TLE1 TLE3 TLK1 TM9SF1 TMED1 TMEM106C TMEM107 TMEM109 TMEM11 TMEM116 TMEM138 TMEM139 TMEM143 TMEM14B TMEM18 TMEM185B TMEM187 TMEM205 TMEM209 TMEM230 TMEM258 TMEM259 TMEM268 TMEM38A TMEM38B TMEM39B TMEM41B TMEM51 TMEM60 TMEM62 TMEM65 TMEM74 TMEM87A TMEM97 TMPO TMSB4X TMUB1 TMUB2 TMX1 TNC TNFAIP8 TNFRSF11A TNFRSF1A TNFSF13 TNIK TNK2 TNPO2 TNS2 TNS4 TOE1 TOM1L2 TOMM70 TONSL TOP2A TOP3A TOP6BL TOPBP1 TOR1AIP1 TOR1AIP2 TOR3A TOR4A TP53 TPD52L2 TPM3 TPRA1 TRA2A TRA2B TRAPPC6B TRAPPC9 TREX1 TRIB1 TRIM25 TRIM26 TRIM35 TRIM37 TRIM41 TRIM44 TRIM45 TRIM56 TRIM59 TRIP10 TRIP12 TRIQK TRMO TRMT112 TRMT2A TRMT2B TRMT6 TRMU TRNAU1AP TROAP TRPM7 TSEN34 TSEN54 TSHZ1 TSLIG1 TTBK2 TTC14 TTC23 TTC23L TTC32 TTC33 TTC7A TTC9C TTI1 TTLL4 TTLL7 TTPA TUBA1B TUBB TUBB4B TUBB6 TUSC1 TUT1 TWSG1 TXNDC16 TXNDC5 TYMP TYMS TYRO3 U2AF1L4 U2AF2 UACA UBA2 UBAP2 UBB UBC UBE2B UBE2D3 UBE2I UBE2Q1 UBE2T UBE2V2 UBL4A UBL7 UBLCP1 UBP1 UBR7 UCHL5 UCK2 UCP2 UFD1 UGGT1 UGT8 UHRF1 ULBP3 UMPS UNC119 UNC45A UNG UPF3B UPP1 USF1 USF3 USP1 USP11 USP13 USP14 USP3 USP30 USP32 USP37 USP43 USP5 USP53 UTP23 UVRAG UXT VASH2 VASP VAT1 VCF2 VEGFA VEPH1 VEZT VKORC1 VMAC VPS26B VPS29 VPS35 VPS35L VPS37A VPS41 VRK2 WARS2 WASF2 WDHD1 WDPCP WDR36 WDR38 WDR45B WDR53 WDR62 WDR74 WDR76 WDR97 WEE1 WFIKKN1 WLS WRAP53 WRN WTAP WWTR1 XKR5 XPO1 XRCC3 XRN2 XRRA1 YAF2 YAP1 YARS1 YBX1 YBX2 YEATS4 YJU2 YME1L1 YTHDF1 ZAR1L ZBTB11 ZBTB14 ZBTB20 ZBTB22 ZBTB35 ZBTB4 ZBTB45 ZBTB5 ZC2HC1C ZC3HAV1 ZCCHC2 ZCCHC8 ZCRB1 ZCWPW1 ZDHHC12 ZDHHC23 ZFP36 ZFP36L1 ZFP62 ZFP91 ZFPL1 ZFYVE19 ZFYVE21 ZFYVE27 ZGRF1 ZHX1 ZMYND10 ZMYND19 ZNF101 ZNF143 ZNF160 ZNF180 ZNF184 ZNF214 ZNF219 ZNF250 ZNF260 ZNF34 ZNF408 ZNF428 ZNF438 ZNF451 ZNF48 ZNF496 ZNF503 ZNF524 ZNF566 ZNF57 ZNF575 ZNF576 ZNF598 ZNF628 ZNF670 ZNF672 ZNF687 ZNF688 ZNF691 ZNF692 ZNF696 ZNF700 ZNF766 ZNF774 ZNF782 ZNF808 ZNF845 ZNF846 ZNF860 ZNFX1 ZNHIT3 ZNRF2 ZP3 ZRANB3 ZWINT

Column: supp_gkv1471_nar-01762-z-2015-File012.xlsx-GO_si78Harray_2fc-GO_analysis_of_266_unique_genes_from_288_total_hits_regulated_2fc_p_0_05_in_si78_HYP_microaray
Caption: SUPPLEMENTARY DATA
Genes (251): ACSL3 ADAMTS1 AJUBA AKAP12 AKIRIN1 ALDH3A1 ANGPTL4 ANKRD13A ANXA1 ANXA3 AP1S3 APAF1 APIP AREG ARFGAP2 ARFIP1 ARL6IP6 ASZ1 ATF3 ATG2A ATP11A ATP11C ATP8B1 BDNF BDP1 BIRC3 BLOC1S5 BLOC1S6 BMP2 BNIP3L BRWD3 C1GALT1C1 CACNB2 CCL5 CCN1 CCN2 CCSAP CD9 CDC45 CDKN3 CDT1 CENPH CENPQ CFL2 CHCHD3 CHRNA9 CITED2 CKS1B CLCN4 CLCN6 CLDND1 CNKSR3 COPA CPD CRIM1 CSRP1 CTDSPL2 CTPS1 CUX1 CYP1B1 CYP51A1 CYTH3 DAB2 DAG1 DCBLD2 DCP2 DCTN4 DDAH1 DENND6A DHFR DHFR2 DKK1 DNAJB4 DPY19L1 DUT E2F2 E2F5 EDEM3 EFEMP1 EGFR EIF4EBP2 EMP2 ENOX1 EPAS1 ERLIN1 ERLIN2 ETF1 FADS1 FAM111B FAM174A FDFT1 FNIP2 FRMD8 FTSJ1 FZD10 FZD6 GABARAPL1 GATM GDA GHITM GINS1 GLS GOSR2 GPD2 H1-0 HDGFL3 HEG1 HINT3 HMGCR HMGCS1 HMGN1 HMGN2 HNMT HSD17B12 IDI1 IER3IP1 IFI44 IFIT1 IFIT2 IFIT3 IGSF10 IL17RB IMPA2 INF2 INSL4 KATNBL1 KLHL24 KLRK1 KMT5B KRT80 LAMA1 LAMP2 LBR LCLAT1 LIMA1 LMNB1 LRRC58 LSM12 MB21D2 MBNL1 MBP MCM6 MDFIC MED30 MEST MITF MOSPD2 MRPS5 MSMO1 MTAP MTPN MYLK NAP1L1 NDFIP2 NECAP1 NEDD9 NEXN NIN NKD2 NMD3 NR4A1 NRP1 NT5M NUAK2 OASL OLR1 PDCD4 PDGFRB PEA15 PERP PIGK PIGW PKN2 PKP2 PLEKHA1 PLEKHB2 PLIN2 PLS1 PLSCR4 POLR3C POLR3G PPFIBP1 PPP6R3 PTBP3 PTGS1 PTP4A2 RAB10 RAD51 RBPJ RELL1 RFK RFTN1 RHOB RIGI RIPK1 RMDN3 ROBO1 RRM2 SCML1 SECTM1 SETD7 SFXN1 SH3D19 SLC31A1 SLC35D2 SLC49A4 SLC7A5 SMIM14 SORBS1 SPINK4 SPOPL SQLE STK17B STYX SYPL1 TAF6 TBX1 TCIM TGOLN2 TIGAR TK1 TK2 TM4SF1 TMED2 TMEM106B TMEM123 TMEM64 TMTC3 TMX1 TPM1 TRIQK TRMT11 TTL TTPAL TVP23B TXNDC12 UBE2Z UCHL3 UHRF1 VEGFC VWA5A WEE1 WLS WNT10B YWHAH ZC3HAV1 ZFYVE16 ZFYVE21 ZNF165 ZNF367 ZXDB

Column: supp_gkv1471_nar-01762-z-2015-File012.xlsx-GO_siHIF1array_2fc-GO_analysis_of_200_unique_genes_from_212_total_hits_regulated_2fc_p_0_05_in_siHIF1a_vs_scr_HYP_microaray
Caption: SUPPLEMENTARY DATA
Genes (189): ADGRG2 ADM ADORA2B AHRR AJUBA AK4 AKIRIN1 AKR1C1 AKR1C2 AKR1C3 AKR1C4 ALDH3A1 ALDOC ANKZF1 ANXA1 ARFIP1 ARHGAP18 ARHGAP45 ARID3A ASZ1 ATF3 ATP11A ATP11C ATP1B1 B4GALT6 BAG2 BIK BNIP3 BNIP3L C11orf86 C1GALT1C1 C5orf15 CA9 CCN1 CDK6 CFAP96 CITED2 CKS1B CMTM6 COPA CORO2A CTNNB1 CYP1B1 DCBLD2 DDAH1 DIPK2A DPY19L1 DRAM1 DUSP5 EDEM3 EGLN1 EGR1 EMP2 ENO2 EREG ETF1 FAM162A FAM241A FCHO2 FTSJ1 FZD10 GABARAPL1 GHITM GINS1 GLS GNG12 GOLGA8A GPR160 HDGFL3 HIF1A HINT3 HIPK3 HMGN1 HNMT IFIT1 IFIT2 IGFBP3 IMPA2 INSIG2 INSL4 ITPR1 KCNQ1 KDM3A KLHL24 KLHL5 KRT14 LAMC1 LAMP2 LBR LCLAT1 LFNG LOX LRRFIP2 LY6D MBNL1 MDFIC MFAP3L MICAL2 MIER1 MTAP MTPN NEFH NFIB NFKBIA NQO1 NRP1 NUDT7 NUFIP2 OASL OLR1 OTULINL PANK3 PDK1 PDK3 PFKP PGK1 PGK2 PHC3 PIGK PITPNB PITX1 PKP2 PLEKHA1 PLEKHB2 PLPP3 PLSCR4 POLR3G PPME1 PPP1R3G PPP6R3 PSCA PTBP3 PTGS1 PTP4A1 RBMS1 RCOR2 RELL1 RFTN1 RHOB RNF11 RORA RPS27L RRAGD RRAS2 SAMTOR SDCBP SEC23A SECTM1 SEPTIN10 SETD7 SFXN1 SFXN3 SH3D19 SLC2A1 SLC2A3 SLC31A1 SLC7A2 SMIM14 SPAG4 SPINK4 SPRY1 STC2 STYX SYPL1 TARP TGOLN2 TIGAR TLCD3A TMED10 TMEM106B TMEM64 TMT1A TMTC1 TMX1 TNFRSF11B TPI1 TRIQK TSEN2 TTPAL TXNDC12 TXNIP TXNRD2 VGLL3 VLDLR WLS WNT5A XIAP ZNF165 ZNF395

Column: supp_gkv1471_nar-01762-z-2015-File012.xlsx-GO_si78_HYP_array_1_5fc-GO_analysis_of_1036_unique_genes_regulated_1_5fc_p_0_05_in_siE2F7_8_vs_scr_HYP_microarays
Caption: SUPPLEMENTARY DATA
Genes (887): AASDHPPT ABCB6 ABCC3 ABRAXAS1 ACSL3 ACSS2 ACTB ACTR3B ACVR2B ADAMTS1 ADAMTS4 ADARB1 ADGRG1 ADGRG2 ADGRG6 ADRB2 AFF1 AGFG2 AHR AIG1 AJUBA AK3 AKAP12 AKIRIN1 AKR1C1 AKR1C2 AKR1C3 AKR1C4 ALDH1A3 ALDH3A1 AMOTL2 ANAPC1 ANGEL2 ANGPTL4 ANK3 ANKRD13A ANKRD2 ANKRD39 ANKRD46 ANO10 ANP32E ANXA1 ANXA3 AOC3 AP1M2 AP1S2 AP1S3 APAF1 APIP APOO APPL2 AREG ARFGAP2 ARFIP1 ARHGAP11A ARHGAP12 ARHGAP42 ARHGEF18 ARL6IP6 ARNT2 ARPC1A ARRDC3 ASAP1 ASB8 ASB9 ASZ1 ATAD1 ATF3 ATG12 ATG2A ATP11A ATP11C ATP2B4 ATP8B1 AZIN1 B3GNT2 BAG2 BCL7A BCLAF1 BDKRB1 BDNF BDP1 BIRC3 BLOC1S5 BLOC1S6 BLTP3A BMP2 BMP5 BNIP3L BORCS7 BORCS8 BRWD3 BTBD1 C10orf90 C11orf86 C16orf95 C1GALT1C1 C2orf15 C2orf68 C2orf92 C3orf80 C4BPA C4BPB C5orf24 CA12 CABLES1 CACNB2 CALD1 CAMKK1 CAMSAP1 CAMSAP2 CANX CAPN10 CARD16 CARD6 CASP4 CASP5 CAVIN1 CBFB CBR3 CBX5 CCDC125 CCDC34 CCDC91 CCL5 CCM2 CCN1 CCN2 CCND1 CCNG1 CCNT2 CCSAP CD36 CD46 CD9 CDC14B CDC23 CDC45 CDC50A CDCA7 CDK12 CDK16 CDK2 CDK6 CDKN1B CDKN3 CDNF CDT1 CDYL CENPH CENPM CENPQ CENPU CEP19 CFB CFL2 CFLAR CGA CHCHD3 CHM CHML CHRNA9 CIAO1 CITED2 CKB CKS1B CLCN4 CLCN6 CLDN1 CLDN12 CLDND1 CLIP4 CMTR2 CNKSR3 COPA CORO1C CPD CPLANE1 CRIM1 CRTC3 CSF2RA CSNK1E CSPG4 CSRP1 CSTF3 CTAGE4 CTAGE9 CTDSPL2 CTNNA1 CTNNB1 CTPS1 CTTNBP2NL CUL4A CUL5 CUX1 CYB5R4 CYP1B1 CYP51A1 CYTH3 DAAM1 DAB2 DAG1 DAZAP2 DBT DCAF12 DCBLD2 DCP1B DCP2 DCTN4 DCTN5 DCUN1D1 DDAH1 DDB2 DDIAS DDX60 DENND11 DENND6A DGCR2 DHCR24 DHCR7 DHFR DHFR2 DIDO1 DIP2B DKK1 DMAP1 DNAJB4 DNAJB9 DNAJC16 DOK7 DPY19L1 DPYSL2 DRC8 DSCC1 DUSP16 DUSP5 DUT DYNC1LI2 DYNLT2B DYRK2 E2F1 E2F2 E2F5 EDEM3 EDIL3 EEA1 EEF1E1 EFCAB11 EFEMP1 EFHD2 EGFR EI24 EIF3C EIF4E EIF4EBP2 EIF4G2 EIF4G3 ELAPOR1 EMP1 EMP2 ENOX1 EPAS1 EPB41L5 EPCAM EPS8 ERLIN1 ERLIN2 ESCO2 ETF1 ETV1 EXT1 FAAH2 FADS1 FAM111B FAM13C FAM174A FAM241A FAM91A1 FANCE FANCG FAP FBLN1 FBXO4 FBXO5 FDFT1 FGD4 FGFBP1 FGFR2 FHL2 FMN2 FMR1 FNDC3B FNIP2 FNTB FOXN4 FOXO6 FRAT2 FRMD8 FTHL17 FTSJ1 FYN FZD10 FZD4 FZD6 GABARAPL1 GADD45B GALNT2 GALNT7 GATA6 GATM GBE1 GCC1 GDA GDE1 GDF15 GHITM GINS1 GINS2 GINS4 GLA GLRX GLS GLUL GMCL1 GMCL2 GNB4 GOLGA3 GOLT1B GOSR2 GPD2 GPER1 GPHN GPR180 GPRC5A GSN GTF3A GULP1 GXYLT1 H1-0 H2BC12 HADH HAUS1 HDGFL3 HECA HEG1 HERC5 HEXIM1 HHAT HINT3 HIPK2 HIPK3 HJURP HMGB3 HMGCR HMGCS1 HMGN1 HMGN2 HMGN5 HNMT HNRNPA0 HNRNPA1 HNRNPA1L2 HOMER1 HPS5 HSD17B12 HSD17B7 HSPA14 HTR1D HTRA1 ICMT IDI1 IER3 IER3IP1 IFI44 IFIT1 IFIT2 IFIT3 IFNAR1 IFRD1 IGF2BP2 IGIP IGSF10 IL17RB IL18 IL1RAP IL20RB IMPA2 INF2 INO80D INSL4 IQCK IREB2 IRS1 ISCA2 ISG15 ITPR1 ITPR3 JAK1 JDP2 JMJD7 KATNBL1 KCNJ12 KCNJ2 KCNQ1 KDM5B KIF5B KLF3 KLHL23 KLHL24 KLHL28 KLHL5 KLRK1 KMT5B KPNA4 KRCC1 KRT80 LAMA1 LAMC1 LAMP2 LARS2 LBR LCLAT1 LFNG LGALS1 LGR4 LIMA1 LIMD1 LLGL2 LMBRD2 LMNB1 LMO7 LMTK2 LPIN1 LRATD2 LRR1 LRRC1 LRRC58 LRRFIP2 LSM12 LSS LY6K LYN LYPLA1 LZTR1 MAFG MAK16 MAP2K4 MAPKAP1 MAT2B MB21D2 MBNL1 MBP MCM6 MCUB MDFIC MED10 MED30 MEST METRNL METTL9 MFF MFSD12 MGAT2 MGLL MGME1 MID1 MIGA1 MISP MITF MKRN2 MLH1 MMP24 MND1 MOB3B MOSPD1 MOSPD2 MPDZ MPP1 MRPL19 MRPL30 MRPS5 MRPS6 MSH6 MSMO1 MSN MT1H MTAP MTARC1 MTHFD1 MTHFD2 MTMR4 MTO1 MTPN MTR MTRES1 MUSK MVD MYB MYLIP MYLK MYO19 N4BP2L2 NAA35 NAA50 NAP1L1 NAPG NCBP2 NCEH1 NDC1 NDFIP2 NDST1 NECAP1 NEDD9 NEFH NEU1 NEURL1B NEXN NF2 NFIA NFIB NIN NINJ2 NKD2 NMD3 NMRK1 NOX4 NPC1 NR4A1 NRP1 NSD2 NT5C2 NT5M NUAK1 NUAK2 NUDT21 NUDT7 NUFIP2 NUP98 NUPR1 NUSAP1 NXT2 OASL OGFRL1 OLFM1 OLFML2A OLR1 OSTM1 OTUD6B OTULINL P3H2 PABPC1 PABPC3 PACRGL PAFAH1B1 PAGR1 PAIP1 PANK3 PAPSS1 PARD6B PBK PCID2 PCMTD1 PCNA PCOLCE2 PCSK9 PCYOX1 PDCD4 PDE2A PDE5A PDGFRB PDHX PDLIM5 PEA15 PER2 PERP PEX13 PFKM PGM2L1 PHACTR4 PHC3 PHF20 PHLDA2 PHLDB2 PIGH PIGK PIGW PIK3C2B PIK3CB PIK3R3 PIKFYVE PIP4K2A PITX1 PKN2 PKP2 PKP4 PLAC8 PLAGL2 PLAT PLCB4 PLEKHA1 PLEKHB2 PLIN2 PLK2 PLS1 PLSCR1 PLSCR4 PLXNA1 PLXND1 PODXL POLD3 POLR3C POLR3G PPAT PPFIBP1 PPP1R9A PPP2R5C PPP3R1 PPP6R3 PRC1 PREP PRMT3 PRRC2C PRRG1 PSPC1 PTBP3 PTGER4 PTGS1 PTP4A1 PTP4A2 PTPN2 PTPRR PTTG1IP PYGL RAB10 RAB27A RAB2B RABGAP1 RAD51 RALA RASSF2 RASSF5 RB1CC1 RBMS1 RBPJ RBPMS2 RC3H2 RCN1 RCOR2 RELL1 REP15 RETREG3 RFK RFTN1 RHOB RIBC2 RIC1 RIDA RIGI RIPK1 RMDN3 RMI2 RMND5A RND3 RNF11 RNF130 RNF144B RNF19A ROBO1 ROCK2 RPRD1A RPS27L RRAGD RRM2 RRM2B RTKN2 RYBP S100A2 S1PR3 SAC3D1 SACM1L SAMD12 SCAMP1 SCML1 SCN1A SCYL3 SDCBP SEC14L1 SEC24A SECTM1 SEPTIN10 SEPTIN7 SESTD1 SETD7 SFXN1 SGCB SGK1 SGK3 SGMS1 SH3D19 SH3YL1 SHROOM3 SKA3 SLBP SLC10A3 SLC16A1 SLC16A7 SLC19A2 SLC22A4 SLC25A22 SLC25A23 SLC2A3 SLC30A5 SLC31A1 SLC35D2 SLC3A2 SLC41A2 SLC49A4 SLC6A8 SLC7A5 SLF1 SMAD1 SMAD3 SMAP1 SMARCAD1 SMCHD1 SMG1 SMG5 SMIM13 SMIM14 SMIM19 SMIM7 SNAP23 SNAPC3 SNRNP200 SOAT1 SOD2 SORBS1 SPAG1 SPAG9 SPC25 SPEF2 SPG21 SPINK4 SPON2 SPOPL SPSB1 SPSB2 SQLE SQOR SRD5A1 STAM STAT5B STAU2 STK17B STMN1 STMN4 STX7 STYX SUV39H2 SVIP SYCE2 SYNPO SYPL1 SYTL4 TAF12 TAF5L TAF6 TANC1 TARP TBC1D12 TBL1XR1 TBX1 TCAIM TCEA3 TCF19 TCIM TDRKH TENT5A TERF2 TGFB1 TGFB2 TGOLN2 THRA THUMPD1 TIGAR TIMM10B TIPIN TK1 TK2 TLCD4 TM4SF1 TMCC1 TMED2 TMEM106B TMEM107 TMEM123 TMEM158 TMEM168 TMEM181 TMEM45B TMEM64 TMEM97 TMPO TMTC1 TMTC3 TMTC4 TMX1 TNFRSF10B TNFRSF12A TOR1AIP2 TOR1B TPCN1 TPM1 TPPP TRIM23 TRIQK TRMT11 TRMT5 TSC22D2 TSEN2 TSN TSPAN12 TSPAN3 TSR2 TST TTL TTPAL TUBE1 TUBG1 TUFT1 TVP23B TXNDC12 TXNRD1 TYRP1 UAP1 UBA5 UBE2C UBE2Q2 UBE2Z UBE4B UBXN8 UCHL3 UHMK1 UHRF1 UMAD1 UNG UPF1 USP31 USP33 USP45 VAV3 VEGFC VMA21 VWA5A WBP1L WDFY1 WDR45B WDR53 WDR76 WEE1 WFDC1 WLS WNT10B WNT5A WTAP WWC1 WWC2 XIAP YWHAH ZC3H11A ZC3H7B ZC3HAV1 ZCCHC2 ZCWPW1 ZDHHC17 ZDHHC21 ZEB1 ZFYVE16 ZFYVE21 ZMYM4 ZNF165 ZNF264 ZNF268 ZNF367 ZNF534 ZNF8 ZXDB

Column: supp_gkv1471_nar-01762-z-2015-File012.xlsx-GO_siHIF1_HYP_array_1_5fc-GO_analysis_of_754_unique_genes_from_a_total_list_of_806_regulated_1_5fc_p_0_05_in_siHIF1a_vs_scr_HYP_microarays
Caption: SUPPLEMENTARY DATA
Genes (687): AASDHPPT ABCC3 ABITRAM ABRAXAS1 ACLY ACSL4 ACVR2B ADCY6 ADGRG2 ADM ADORA2B AGFG2 AHRR AJUBA AK4 AKAP12 AKAP8 AKIRIN1 AKR1C1 AKR1C2 AKR1C3 AKR1C4 ALDH18A1 ALDH3A1 ALDOC ALG1 ALKBH5 ANKRD13A ANKRD46 ANKRD9 ANKZF1 ANO10 ANTXR1 ANXA1 ANXA3 AOPEP AP1S2 APOO AREG ARFGEF3 ARFIP1 ARHGAP18 ARHGAP28 ARHGAP45 ARHGEF18 ARHGEF40 ARID3A ARID5A ARLN ARPC1A ARRDC3 ASB8 ASZ1 ATAD1 ATF3 ATG12 ATP11A ATP11C ATP1B1 ATP2B4 ATP5MC1 B4GALT6 BAG2 BCL2 BCLAF1 BEND3 BIK BIRC3 BLOC1S5 BLOC1S6 BLTP3A BNIP3 BNIP3L BPNT2 BTN2A1 C11orf58 C11orf86 C1GALT1C1 C1RL C2orf15 C4BPB C5orf15 C5orf24 CA12 CA9 CABP7 CACNA2D3 CANX CARD6 CARS1 CAV1 CAVIN1 CCDC88A CCDC91 CCL2 CCL26 CCN1 CCN2 CCNC CCNQ CCT5 CD164 CD70 CDC42SE2 CDC50A CDCA7L CDK6 CDKN3 CEACAM20 CENPQ CFAP96 CGA CHAC2 CHCHD4 CHML CHRNA9 CHUK CIAO1 CILK1 CITED2 CKS1B CLCN4 CLCN6 CMTM6 CMTR2 COL1A1 COL3A1 COPA CORO2A CREBL2 CRIM1 CSPG4 CSRP1 CTDSPL2 CTNNB1 CTTNBP2NL CUL4A CXCL16 CYB5B CYB5R4 CYP1B1 DCBLD2 DCP2 DDAH1 DDIAS DENND5A DESI2 DEXI DIPK2A DNAJB2 DNAJB9 DOCK11 DPY19L1 DRAM1 DTL DTWD1 DUSP10 DUSP16 DUSP5 DUSP6 DYRK2 EAF1 ECHDC1 EDARADD EDEM3 EFNA1 EFNA3 EGLN1 EGR1 EIF4EBP2 EIF4G2 EMP2 ENAH ENO1 ENO2 ENO3 EPCAM EREG ERO1A ETF1 ETNPPL FABP3 FAM120A FAM120AOS FAM120C FAM162A FAM234B FAM241A FAM81A FAP FAR1 FAS FBLN1 FBXW7 FCHO2 FGF2 FNTB FOXF2 FRAT2 FRMD8 FTSJ1 FUS FZD10 FZD4 G2E3 GABARAPL1 GADD45B GALNT7 GAPDH GCNT2 GCOM1 GDA GDE1 GEMIN5 GFPT1 GHITM GINS1 GJB2 GLS GMFB GNE GNG12 GOLGA6D GOLGA8A GOLIM4 GON7 GORAB GOSR2 GPR160 GPRC5A GPT2 GPX8 GSN H2AC18 H2AC6 H2AC8 H2BC5 H3C10 HACD2 HADH HBS1L HDHD5 HERC3 HES4 HEY1 HIF1A HINT3 HIPK3 HLA-A HLA-B HLA-C HMG20B HMGN1 HMGN4 HNMT HPRT1 HPS3 HSPA14 HTRA1 IARS1 IDI1 IFI44 IFIT1 IFIT2 IFIT3 IFNAR1 IFNGR1 IGFBP3 IGSF10 IKBIP IL1RAP IMPA2 INF2 INHBB INSIG2 INSL4 IQCK IQGAP1 ITPR1 JKAMP KBTBD6 KCNIP3 KCNJ12 KCNQ1 KCTD15 KDM3A KDM5B KIAA2013 KIF20B KIRREL3 KLF3 KLHDC3 KLHL24 KLHL28 KLHL36 KLHL5 KMT5B KRABD4 KRCC1 KRT10 KRT14 KRT17 KRT34 KRT80 KRTAP5-5 LAMA1 LAMC1 LAMP2 LAMTOR2 LAMTOR3 LBR LCLAT1 LFNG LGALS3 LIMA1 LMBR1 LNPK LONP1 LOX LPCAT1 LRATD2 LRRC37A3 LRRC58 LRRFIP2 LXN LY6D LYPLA1 MAFG MAMLD1 MARCHF6 MATCAP2 MB21D2 MBNL1 MBP MDFIC MED10 MED6 MEOX1 MEX3C MFAP3L MFSD12 MGAT1 MGME1 MICAL2 MIER1 MIGA1 MLKL MMD MMP24 MOB3B MPC1 MPI MRPL1 MRPS6 MRS2 MSANTD3 MSANTD4 MTAP MTHFS MTMR4 MTO1 MTPAP MTPN MTRES1 MXI1 MYLIP MYLK MYLK3 MYO1B NAP1L1 NARF NDC1 NDRG3 NEDD9 NEFH NETO2 NFE2L1 NFIB NFKBIA NIFK NMRK1 NQO1 NR2F1 NRG4 NRP1 NUAK2 NUBPL NUDT7 NUFIP2 NUP35 OASL OGA OGFRL1 OLR1 OPN3 OSGEPL1 OTUD6B OTULINL P3H2 P4HA1 P4HA2 PALS1 PANK3 PANX1 PAPPA PAPSS1 PCGF3 PDCD4 PDE3B PDE7B PDGFRB PDK1 PDK3 PDK4 PDLIM5 PEA15 PEX11A PEX13 PFKP PGAM1 PGAM4 PGK1 PGK2 PGM2L1 PHACTR4 PHC3 PHF20 PHLPP2 PIAS2 PIGF PIGK PIGW PIK3CB PIP5K1B PITPNB PITX1 PKP2 PKP4 PLA2G4A PLAGL2 PLEKHA1 PLEKHA7 PLEKHA8 PLEKHB2 PLIN2 PLPP3 PLSCR1 PLSCR4 POGLUT2 POLR1F POLR3G POP4 PPID PPME1 PPP1R16A PPP1R3G PPP6R3 PPWD1 PREP PRMT3 PROCR PSCA PTBP3 PTEN PTGS1 PTP4A1 PTP4A2 PTPRR PTTG1IP PXDC1 QSOX1 RAB9A RABEPK RABGAP1 RABGAP1L RASSF5 RBM47 RBMS1 RBPJ RBPMS2 RC3H2 RCOR2 RDH10 RDH11 RDX RELL1 REV3L RFTN1 RFX5 RHOB RHOQ RIDA RIGI RIMKLA RIN2 RIPK4 RLF RNF11 RNF130 RNF144B RNMT ROCK2 RORA RP2 RPRD1A RPS26 RPS27L RRAGD RRAS2 RRM2B RRP15 RRS1 RTCA RWDD2B RXYLT1 S1PR3 SAMTOR SAP30 SCD5 SCYL3 SDCBP SEC14L4 SEC23A SEC24A SEC61G SECTM1 SELENBP1 SERPINB5 SETD7 SFXN1 SFXN3 SGCB SH3D19 SH3YL1 SHLD2 SIAE SINHCAF SKA2 SLC12A3 SLC16A3 SLC16A6 SLC1A1 SLC1A3 SLC22A4 SLC25A22 SLC25A43 SLC26A2 SLC2A1 SLC2A14 SLC2A3 SLC2A6 SLC30A6 SLC31A1 SLC35E1 SLC35G1 SLC38A1 SLC39A14 SLC3A2 SLC5A3 SLC6A8 SLC71A1 SLC7A2 SLC7A5 SLCO3A1 SLPI SMAD6 SMIM14 SNAPC3 SNRPG SNX10 SORBS1 SOX18 SPAG4 SPEF2 SPINK4 SPON2 SPOPL SPRY1 SPSB1 SPSB2 SRPK2 SSH1 SSU72 STAM2 STAT5B STC2 STK17B STYX SUCLG2 SULF2 SVIP SYNC SYPL1 SYT12 TAF12 TAF5L TAF9B TAP2 TBC1D12 TBCK TCAIM TCIM TEAD1 TENT4A TES TFPI2 TGFB1 TGOLN2 THRA TIGAR TK2 TLCD3A TM4SF1 TMBIM6 TMED10 TMEM106B TMEM123 TMEM178A TMEM37 TMEM45A TMEM64 TMEM97 TMPO TMT1A TMTC1 TMX1 TNFAIP1 TNFAIP3 TNFRSF11B TNFRSF12A TOR1B TPI1 TPRG1L TPST2 TRIQK TSC22D3 TSEN2 TSN TTC39A TTLL7 TTPAL TXNDC12 TXNIP TXNRD2 UBE2Q2 UBXN8 UGT1A6 UHMK1 UQCR10 UQCRB USP15 USP31 USP47 VGLL3 VLDLR WASF1 WBP1L WDR54 WHAMM WLS WNT10B WNT5A WSB1 XIAP XPNPEP1 XPO4 YEATS2 YPEL2 YRDC ZCCHC24 ZDHHC17 ZDHHC9 ZEB1 ZHX1 ZMPSTE24 ZNF106 ZNF160 ZNF165 ZNF177 ZNF268 ZNF367 ZNF395 ZNF654 ZNF675 ZNF703 ZNF714 ZNF724
